Source: Rummagene, which extracts columns of genes from supplementary tables. Genes are given as human symbols even where the study used another organism, and not in the table's order.

Genes (7): CACNA1C, CACNB2, HCN4, PKP2, SCN1B, SCN3B, SCN5A
Column: kcj-53-693-s003.xls-kcj-53-693-s003-Unnamed_5
Caption: with BrS, 82 underwent genetic testing and among these, 16 (19.5%) were genotype positive (**Supplementary Tables 3**)  Supplementary Table 3Genetic testing of Brugada syndrome probands

Genes (5): AKAP9, ANK2, KCNH2, KCNQ1, SCN5A
Column: kcj-53-693-s005.xls-kcj-53-693-s005-Unnamed_5
Caption: performed in 42 of 54 LQTS probands. Ten cases (23.8%) were detected with genotypes (**Supplementary Tables 5**)  Supplementary Table 5Genetic testing of Long QT syndrome probands

Genes (21): ANK2, DSC2, DSG2, DSP, JUP, KCNE1, KCNH2, MYBPC3, MYH6, MYH7, MYPN, NEXN, PKP2, RYR2, SCN1B, SCN5A, SGCD, TMEM43, TMPO, TNNI3, TTN
Column: kcj-53-693-s007.xls-kcj-53-693-s007-Unnamed_5
Caption: performed on 74 IVF probands, and among these, 40 probands (54.0%) had 57 genotypes (**Supplementary Tables 7**)  Supplementary Table 7Genetic testing of idiopathic ventricular fibrillation probands

Paper: PMC10625850
